Paper: PMC6724578
Source: Rummagene, which extracts columns of genes from supplementary tables. Genes are given as human symbols even where the study used another organism, and not in the table's order.

Column: fimmu-10-02016.nxml--TF_binding_site
Caption: (Estrogen Receptor 1), KLF1 (Kruppel Like Factor 1), and EGR2 (Early Growth Response 2) (**Table 2**)  Transcription factors associated with DMRs from regulatory regions in the continuous exposure groupGATA1FOXA2EBF1ATOH1STAT1KLF1ESR1EGR2
Genes (8): ATOH1, KLF1, EGR2, GATA1, STAT1, FOXA2, EBF1, ESR1
